Paper: PMC10046592
Source: Rummagene, which extracts columns of genes from supplementary tables. Genes are given as human symbols even where the study used another organism, and not in the table's order.

Column: biomedicines-11-00940.nxml--Transport_Protein
Caption: Antibiotics that can induce or inhibit main CYP450 isoenzymes are given in **Table 8**  Effect of antibiotics on human CYP450 enzymes (direct and indirect)CYP1A2CYP2B6CYP2C8CYP2C9CYP2C19CYP2D6CYP3A4CYP3A5CYP3A7
Genes (6): SLCO1A2, SLCO1B3, SLC15A1, SLCO1B1, ABCG2, SLCO2B1

Column: biomedicines-11-00940.nxml--CYP450_Isoenzyme
Genes (9): CYP3A4, CYP2C9, CYP2C8, CYP3A5, CYP1A2, CYP2C19, CYP2B6, CYP2D6, CYP3A7
